Paper: PMC11030323
Source: Rummagene, which extracts columns of genes from supplementary tables. Genes are given as human symbols even where the study used another organism, and not in the table's order.

Column: media-1.pdf-6-Unnamed_0
Genes (12): YAP1 KLK2 ETV6 AR TACSTD2 EPCAM STEAP2 EZH2 NKX3-1 FOLH1 ETV1 KLK3

Column: media-1.pdf-6-Unnamed_1
Genes (16): CRP STEAP2 KLK3 AR YAP1 A1CF ALB AMBP VTN FOLH1 EZH2 STEAP1 ETV6 GC TACSTD2 NKX3-1

Column: media-1.pdf-20-Unnamed_0
Genes (43): ANXA2 FOLH1 NAV2 SLC7A5 ANK2 STEAP2 NELL1 PCSK2 CACNA2D1 CHST11 CNTNAP2 TIMP1 ITGB4 CHGA HEPACAM2 NOTCH2 NRP1 SCN2A A4GALT NRP2 FGFR1 ADRB2 NTNG1 NLGN1 DLL3 CEACAM5 CLU PMEPA1 SV2B NCAM1 CD44 IL1R1 ABCC4 EMB STEAP1 SLC44A4 TACSTD2 COLEC12 GGH CNTN3 FSTL1 NRXN1 AREG
